Paper: PMC9164575 (part 3 of 7)
Gene lists read by software from the paper's tables and supplementary files (Rummagene). Names were converted to human gene symbols, whatever the organism studied; row order is not kept.

Column: 13045_2022_1291_MOESM19_ESM.xlsx-Table_S7A-Unnamed_4
Genes (164): RPL8, NCKIPSD, INTS4, VPS52, RBMXL1, RANBP3, PRRC2A, RBM33, SEMA3F, GRSF1, RASA3, DCTN6, FBXO4, ZMIZ1, NSMCE1, SLC26A2, DENND2D, NFIX, TANK, EOGT, RNF14, RPL28, PTPN3, SEH1L, WDR81, CLN6, EDC3, WDR77, PLPP3, IGSF3, TSLIG3B, PLK1, ZFP36L2, TRAPPC8, MIB1, IRF2BP1, PTPRG, NSUN4, KIDINS220, CYP20A1, RAB3GAP2, CCDC134, PIK3C2A, COG8, TYSND1, RPP38, WASL, FHIT, ITGB6, H2BC1, D2HGDH, MDK, CSNK1D, MRM1, TSPAN15, NDUFB4, ARHGEF10L, RNF214, UTP11, NOTCH3, HSCB, RBM12B, ATG2A, ATP5PB, ZFR, ITPRIP, UBL7, PHACTR4, NCKAP1, CHEK2, DGKZ, STON2, UBL4A, CARD6, PHKA1, LMF1, RPS23, KIAA0319L, EXT2, ALG12, INO80, MAP2K4, SKIC8, APOC3, NGDN, KLC3, BAZ2A, SPATS2L, RXRB, FECH, ZNF451, VPS53, ITIH5, SOS1, TFB2M, REPIN1, MRPL38, COQ6, CCDC9, CBR4, LAMC3, COBLL1, MAPKAPK3, HIP1, CEP44, PTCD3, NFU1, FAM234A, PBX1, TRIP11, WHR1, MOV10, SCOC, CD2AP, LUC7L, DNTTIP1, NCOA2, HERC4, USP3, SLC9A1, NVL, IL1RAP, NR2F6, NEMF, PRKCZ, TLE5, AGPAT5, RPP25L, FRMD8, SULT1A1, METTL5, COA4, LY6D, RIPOR1, EFS, BOD1L1, INTS10, PRMT5, USE1, VARS2, IPO13, NECTIN1, NLN, SIN3B, CA12, HAT1, MAPK9, SLC20A2, DLG3, VPS16, EFR3A, OGFOD3, AKAP8L, GFM2, MRPL51, PRKAR1B, EIF4A2, WLS, USF1, METTL17, FGFR3, LACTB, TMA16, HMGN1

Column: 13045_2022_1291_MOESM19_ESM.xlsx-Table_S7A-Unnamed_5
Genes (434): PAK2, DDX47, NQO2, NGLY1, CAND2, URM1, POGZ, ENO1, PRIM1, CENPF, TNPO3, GLRX5, TIGAR, SPATS2, RINT1, ABI3BP, RNF31, PHPT1, ABCB10, NAA38, CYTH1, POLR3F, TACC2, EXOG, PGM3, UBAP2L, TRMT10C, TADA3, VPS13A, NAB2, DDX10, NAA40, HEATR3, GTF2E1, EEFSEC, VPS26C, KATNA1, RAPGEF6, WASHC3, BUD31, NMNAT3, WASHC5, PALS1, CIAO2B, GNA11, ADSL, TRIM65, OSBPL11, DLGAP5, PSMB7, NUP85, RFX5, PDCD2, MYEF2, CRBN, PMS2, RPP40, POFUT4, GYS1, ANP32A, RRM2, ARHGAP4, SERPINA4, NSD3, NDUFAF2, CTIF, UBQLN1, IGF2BP2, AGO2, DDX60L, EIPR1, TOR1A, ZFYVE21, TXNRD1, CHLSN, DUT, UBQLN2, TADA2B, C12orf57, LPIN3, SPAG7, RCOR1, SLC27A1, MIF4GD, SLC25A40, CNOT1, ARID1B, IPO7, NUDT14, ACOT7, GTF2E2, RETREG2, NUDT15, ARHGEF10, PTGR2, CHD8, HERC1, NHLRC2, TUBGCP4, CBLB, ZC3HAV1L, ZCCHC3, ATXN2, HMGXB4, MRPS6, DDB1, KDM3A, PSMC1, ASNS, SYNE2, THOC7, ECE2, NUP188, MCM3AP, AAR2, FRYL, SRPK1, PBDC1, ORC5, MAN2C1, RALBP1, DAG1, PHF10, UTP15, PLXNB1, CSTF2T, USP11, CD276, FAF1, POLR2I, FAM114A2, ARID2, ABCF3, RBM15B, FREM2, PPAT, KDM1A, ELMOD2, PLTP, DDX20, HEATR1, DHX29, FRAS1, MAP3K20, ABI2, GEMIN2, PLCB4, UBE4B, DHPS, THADA, ASMTL, BRD2, NOL3, THG1L, DOCK7, NOL8, NHLRC3, TATDN3, PPCDC, SAAL1, NOL10, HELZ, SRP68, PITPNA, TBCD, CENPV, CPSF4, PRIM2, PAK1, CEP97, TARBP2, CPNE8, NCS1, XPO5, SMG5, FARSA, EXD2, NSA2, ZFYVE1, CDC23, STAG1, B3GALT6, NUP43, ALKBH4, TTI2, PFAS, GPC4, IPO11, DNAAF5, PDCD2L, EXOSC6, ZFC3H1, SCAMP1, NUP35, SLC1A3, BRAT1, EGLN1, LAMB2, RAB34, TP53BP1, SLC16A3, SMARCA1, DBN1, SMARCC1, DDX55, INTS14, TCEA1, BAIAP2L1, GDPD1, TUBB4A, PGK1, CLNS1A, POMP, EIF1B, TRIP12, PFDN4, HECA, ATG4B, CHD1, TAF5, NT5DC1, OTUD6B, SSBP1, CRTC2, ANG, ZNF512B, IGF2BP1, RB1, PHF3, NTHL1, BUB1B, ZNF318, IRF2BPL, MIS12, WDR6, ARFGAP1, GGH, MED17, QRICH1, AHSG, COMMD6, AP4B1, FGD4, ZFYVE26, RAB32, PCID2, TSR1, NUP42, TRMT61A, BBX, ATR, RNASEH2C, POSTN, ALCAM, KIF20A, IFT56, SETX, THOC6, BRPF1, RWDD4, TSPYL1, EMG1, MGME1, ATP11B, PRPF40B, CYGB, BAG5, ALKBH7, RRM2B, BLMH, VPS8, EIF4EBP1, POLR1G, CNOT3, ITPA, HAPLN1, PIAS1, COL11A1, HMBS, C5orf22, TTK, HERC2, RIOX1, ROBO1, MED25, PPTC7, SPTLC2, LMAN2L, SMARCD1, PPP2R5E, SNX21, TDP1, ABCB7, CHD2, SAP18, CFD, PRMT1, XTBD1, NUP210, MDN1, LARS1, SMARCB1, KDM5C, EIF5A, GPATCH8, TWF1, ABT1, QKI, SSR3, VTI1B, DUS3L, SUPV3L1, AFAP1, BACC1, NRDE2, RNF25, CLASP2, MRPL1, NR2C2, PSMG4, MED30, OXSR1, NCAPG2, DHX36, TMEM209, PSMF1, KDM4A, ZFYVE16, PQBP1, UBP1, NPM3, TP53RK, NSMAF, EDRF1, SMC5, EIF2S1, SETDB1, CRMP1, ANAPC1, C11orf58, TPP1, GTF2A1, CHST14, RFC2, IPO4, RAPGEF1, SGF29, MAGEA4, HDHD2, CHPF2, NELFA, UNK, TPD52L1, CWC25, RELB, UBA5, AP2B1, PRTFDC1, SEMA3C, LRCH3, BAP1, DST, NOP9, POLR2A, ARHGAP5, PMPCA, ZBED1, STX10, ARMC1, SUFU, MTERF3, NF1, BPNT2, ABCC1, DICER1, SMARCC2, RBM3, IAH1, SERPINA7, XXYLT1, TRMT11, DDX3Y, SLC2A1, SMU1, SMC6, SMAD2, CHRAC1, ESF1, SCYL3, KDM5B, TELO2, UTP4, ELP1, KMT2D, CNBP, FNBP4, BCAT1, POLRMT, MAGEA10, POLE, OSBPL10, KIF15, MIGA1, CDC27, CLIP1, UBQLN4, UTP18, WDR47, ZNF219, POLR1B, DCAF8, RSBN1L, AGO3, POGLUT3, MCRIP1, NSMCE4A, GOSR2, REPS1, NOL7, PCIF1, FBXO30, ZNF217, RPLP1, ENO2, RALGAPA1, LRWD1, NUDCD2, SERPINE2, PPP1R9B, HDDC2, UBA2, SIN3A, AKAP17A, TBC1D4

Column: 13045_2022_1291_MOESM19_ESM.xlsx-Table_S7A-Unnamed_6
Genes (176): SYTL4, PCYOX1L, IFT20, SEC24C, ADPRH, EPB41L1, PPP2CB, ABHD14B, ATRX, ARHGAP21, HSDL2, NDOR1, SELENBP1, SEC23B, CNOT11, SULT2A1, FARP1, GLT8D1, SDC4, RAB11FIP1, CDKN2C, SKP1, UBXN7, C4orf33, AGK, AGFG2, YWHAB, ZYG11B, MAN1A1, F11R, ZNF800, APPL1, RAB5C, PIGN, PEPD, POFUT1, SPTLC3, HACL2, DMXL1, NDUFB9, RPRD1A, UPK1A, POR, LIMCH1, AGO1, ALDH9A1, AKTIP, UPK3B, RPL30, CRYM, DUSP23, DNASE1L1, PXMP4, CNNM4, LONP2, RPA3, NUDCD3, DNAJB6, MYOF, BABAM2, ATL3, AIMP1, ANKRD22, KLHL36, POMGNT2, MEPCE, TOMM34, TNS3, KATNB1, ATP13A3, SYTL2, ZC3H4, SORT1, SCAF1, PCMTD1, ACOX3, SULT1E1, MGST3, TOR2A, DOLPP1, B4GALT3, STX12, CPNE1, NDUFS6, DSTN, PALM3, LTN1, MVB12A, RAB25, DCTN4, AKR7A2, SMAP1, MTPN, PIGQ, HTRA2, EML1, TJP1, ADIRF, CHMP4C, CNOT7, SNCG, ABHD12, RAP2B, SCIN, TOR3A, STK3, BCAT2, LRATD1, LAMTOR5, TAGLN2, ESAM, PCP4L1, AP1B1, NLRP2, UPK2, RAB5B, MADD, COG3, ANKRD27, PMVK, SUSD2, SFXN2, TACSTD2, NEBL, TMEM238, SYNJ1, GSTT1, HECTD4, SH3GLB2, APP, ERGIC3, PTAR1, ENOSF1, NAPEPLD, ABLIM3, CUL4B, KRT23, TTPAL, RPRD1B, B4GALT4, UNC45A, HNMT, UQCRB, INPP5A, CLIC3, RANBP9, SGK2, CUTA, STOM, SRI, CEP192, DAB2, AADAC, DYNLRB1, USP4, UPK3A, KRT80, PLCD3, SLC25A35, EPN3, ARHGEF7, STK4, TRIM24, PTPRU, SHMT1, TBX2, KIF3B, PTPN1, RMND5A, CHMP4B, PTPRF, MPP7, BAX, ACTR5, MPZL2, CRYBG2

Column: 13045_2022_1291_MOESM19_ESM.xlsx-Table_S7A-Data_analysis_by_WGCNA
Genes (110): FGD5, TRIM5, CHUK, IVL, DCTN5, IDUA, MTUS1, WDR13, CA2, ALDH4A1, KRT9, EIF3F, RAB24, CRAT, YDJC, CSTB, GRAMD2B, TRABD, CLINT1, TTR, CHAF1B, SORL1, NUFIP2, STK11IP, FOXA1, CLDN7, PLXNA2, ERN2, NHERF1, EPHX1, ADGRF1, SBF1, RBCK1, NUMB, TRIM4, CYP2S1, FABP3, CKB, PVALB, COMMD10, TASOR, ARG1, BCAP29, SUMF2, KIF13B, APAF1, SP3, TESC, THBD, GLS, GSKIP, YIF1A, FBXL15, INPP1, TCF25, WBP2, HGS, STX7, ZDHHC3, KRT1, TRAPPC13, SRSF4, MARK1, STEEP1, PEX11G, LRRC41, RAB13, FABP6, CLK3, CTSE, OPTN, CRTAC1, ALDH1L2, AHCYL1, AASS, NDUFAF6, PLIN4, UPK1B, HECTD3, WWC3, FRRS1, MTPAP, PIK3R1, IGFBP4, UGT1A1, CASP1, UGT1A8, MUC2, MUC16, ARHGAP26, TBCEL, OCRL, SLC23A2, TMT1B, SEMA4B, PALM, RABL3, PSCA, PCCA, DNAJC5, ABCC5, ALDH3A1, GYG1, METTL1, SNX13, HERC6, PRXL2A, TANGO2, AGMAT, CPS1

Column: 13045_2022_1291_MOESM19_ESM.xlsx-Table_S7A-Unnamed_8
Genes (230): WDR5, NT5E, ITPR3, TDRD7, RABIF, KTI12, MIF, MTDH, TRIM14, SCARB1, ZNF579, PDXP, SMG1, ELP4, SLC4A7, NDE1, SIGMAR1, ZC3H7B, SNX17, VRK2, TEX2, TMEM256, GGACT, PGAM1, CASP4, EPM2AIP1, TNK1, ADA, DCUN1D3, PRPS1, HYI, SS18, ATPAF1, TUBGCP2, PXN, PHYHD1, IQSEC1, PLCB3, VAMP2, JPT1, CDH3, ITGA2, TANC1, UBASH3B, AGFG1, CTSL, USP43, YAP1, GSTO1, MSRA, STAM, ITGA3, ANKFY1, MTSS1, PPP1R14B, CNOT12, MARF1, GAPDH, RPS6KB1, RAF1, RBP4, PHLDB2, JUNB, RIN1, TDP2, BCS1L, GSS, INTS3, ARPP19, TOM1, FAM89B, CASP14, SRA1, AHNAK, SERPINE1, LLGL1, ITCH, MARK3, VPS50, CDCP1, PPP3CA, DDR1, PPP6C, MAP4, RABGEF1, ADO, TRIP10, ENO3, ERCC2, SERPINB8, HPCAL1, TMOD3, CRKL, IRAK4, RAP1GAP2, CSTF3, CDC42EP1, CDA, RRM1, TPBG, MSMO1, CETN2, IDI1, CDH5, ECI2, AGTRAP, SP110, APOBEC3C, CLCC1, WRNIP1, CXorf38, LGALS1, HIKESHI, PLIN3, FOCAD, TBC1D22A, TMEM43, CHCHD4, TBCB, NFKB1, RABEP1, PSMB1, DVL2, MINK1, PGK2, SERPINB9, PARP4, DENND10, EDEM3, CTSB, STXBP1, DEK, SFN, TMEM40, POLR2D, DYNC2I2, TMSB10, TBC1D10A, EPHB2, ATG7, CA9, SLK, PFKP, MVP, GSDMA, TRAPPC2L, IGLL5, SMARCAL1, TIMM9, PPP1R21, TUBG1, NARS2, PTK2B, PI4K2A, SP100, NRDC, TYMS, CDKAL1, MINPP1, SERPINB6, SERPINB1, ACTL6A, GCLM, RASA1, CPPED1, MZT1, PPP6R2, UBE2A, TMEM132A, HIF1AN, NDUFB10, P4HTM, CEP43, PPP1R8, NTMT1, CFAP36, S100A10, ZNF598, BCAR1, TPRKB, POFUT2, ACSS2, TXNRD2, TUBGCP6, UBA6, DNAJB2, NUP153, TRPT1, KLHDC7B, SNX9, FAM241A, SUGT1, TOP3A, AGPAT2, VAPA, GNE, RAP1GDS1, OGA, TAB2, ANXA2, NDRG1, SEC14L2, CALB2, ALDOA, EHBP1L1, NUP93, BRD3, ALDOC, DNAJC21, PPP4R1, TFAM, PDCD11, GCC2, LDHA, TRIO, PPP1R13L, P4HA1, CARMIL1, GID8, SMC2, MIDEAS, VAV2, AHDC1, PIK3C3, AK1, PACS1, FLNB, CAP2, XDH, UBXN1

Column: 13045_2022_1291_MOESM19_ESM.xlsx-Table_S7A-Unnamed_9
Genes (156): ANXA1, SMARCD2, GALK1, CBR1, ME1, AFDN, VDAC2, S100A16, DSC2, ALG11, CSTA, NUBPL, KRT14, HSPB1, DUOX2, SULT2B1, MRPL10, TRAF6, SACK1A, DNAJB14, GAMT, PSAP, PATJ, SPRR3, FBXO3, USP5, RMDN1, TNIP1, GBP6, CTU2, TNIP2, OS9, TMCC3, MAP3K7, GALK2, DUOX1, NCOA7, MRPS10, TTC39B, CAMSAP1, S100A14, MYO5A, COIL, DUS2, DCP1A, KRT16, RPS27, PLEKHG3, ARHGAP17, KRT6B, KRT78, CBR3, ITPKC, DSG3, PGD, SPRR1A, PKP3, MAP4K5, TSPAN14, TUSC2, S100A9, KRT75, ADRM1, ZFAND1, STEAP4, ITPK1, TSG101, CMIP, SLC4A2, HDHD3, SERPINB13, MARVELD2, KPNA3, PRR12, KRT73, PRTN3, S100A7, TGM1, TRIM26, VNN2, RAB11FIP5, NPLOC4, LDLR, SLC12A9, KRT13, ATG5, PKP1, RREB1, DSP, FABP5, KRT15, MTMR1, WDR45, SLC3A2, RASAL2, KRT17, POLR1A, CES1, GRN, AMFR, KRT76, SACK1G, ARHGEF37, GM2A, OSBPL9, TXNL4A, PLD2, UQCRQ, GSTCD, ARL8A, ELANE, CDC123, KRT4, DOCK6, SQLE, PAN2, SCEL, AHNAK2, MAB21L4, S100A12, FPGS, FCGRT, PON1, STARD5, SMC4, KRT3, SACK1H, CHMP7, GNA15, COX6A1, DSG1, CAMP, DSC3, TOM1L2, CLCA2, ATP6V0D1, DNAJB1, A2ML1, DNAJC1, CDC42BPG, SERPINB2, ARL2, JUP, DDX19A, VSNL1, NENF, NFS1, KRT5, KRT6A, VCPIP1, MON2, AP4M1, KRT2, PLXNC1, ADAM17, VANGL2

Column: 13045_2022_1291_MOESM19_ESM.xlsx-Table_S7A-Unnamed_10
Genes (244): BAG4, TMC6, LAMTOR4, GOLGA4, SFXN1, NOP10, YME1L1, GOLM2, CCNDBP1, FASN, SLC25A17, TSEN2, ALYREF, C7orf25, IMP4, GNPAT, PUS3, COQ8A, DUS1L, KIF21A, ACAT1, TP53BP2, CD63, PARN, VPS13C, ZKSCAN1, RBBP8NL, PXK, PUM2, IWS1, LRPPRC, MEN1, ADAM15, MRPS15, SELENOS, SUPT6H, USP16, SCAF11, LAMTOR1, EIF3H, CCNT1, HLA-DQB1, TMEM192, NDUFV3, NAGK, DENND6A, PYCR2, TMEM68, ALDH18A1, DCXR, AP5B1, HDAC7, GOT2, CHERP, SLC4A1AP, ARIH2, MRPL15, RABGAP1, LENG8, HSD17B4, GPAA1, CCDC47, FAT1, HOOK2, NEK9, PPM1L, METTL14, STAMBP, DDA1, INA, DCAF13, GRIPAP1, L2HGDH, ADAM10, ARB2A, PPM1B, MGAT1, NAT1, CROCC, SCNN1B, RALGAPB, PEX5, ETFB, LRRC20, MRPL12, EIF4B, IGFBP3, MMS19, DCAF1, TLCD1, PLPBP, RFX1, BRAP, RPS19BP1, ADCY6, COX20, LYRM7, PAFAH1B3, TRRAP, DYRK1A, SPG21, TRIM29, EXOC3, SYK, YPEL5, TM9SF3, FRMD6, PIGT, MVD, RAB15, MEX3A, TIMMDC1, PPP1R37, TSPAN6, HEMK2, WDR54, SLC25A3, TIAM1, GCC1, P4HB, MRPS16, WTAP, RAB4A, TK2, GOLGA7, RPA2, SACK1B, ARL6, ENSA, SFSWAP, PYCR1, AUP1, USP25, TMPRSS2, PYCR3, TMEM97, FAH, WDR4, PXMP2, CBS, CYP4B1, VPS72, ARIH1, AP3M1, DNASE2, TSLIG2, PPFIBP2, TNFRSF21, MID1, PPP4R3B, JMJD7, NASP, FAM20B, RB1CC1, PCYT2, RIDA, GNA13, ASH2L, RAB35, FANCI, HADHB, HMCES, CTPS2, TMTC3, ERLIN2, CYB5A, CBX8, RBM17, LSM12, FDXR, PPHLN1, EEF1A2, SATB1, EWSR1, ELOVL5, MEX3D, RNF20, EIF2AK3, EHD4, ARHGAP27, ARFGEF1, LCK, BUD13, MLST8, SNX31, RADX, CYCS, ZNF148, FAR1, APMAP, SUGP2, SPCS1, RPF1, POMGNT1, DDX51, POLR3D, FANCD2, CLPX, DHX30, KRT20, RAB11B, PFKFB3, PGGT1B, ITM2C, SYNPO, GALNT12, BNIP2, SLC38A10, MPHOSPH6, SARM1, NMD3, C2CD2, MNAT1, BNIP1, MAP7, NDUFAF1, GDAP2, MARK2, TRIM56, MINDY1, NDUFS8, CDC73, MSRB2, HPS5, DDX19B, PNO1, SCARB2, ESYT1, PREPL, MAPRE3, PNPT1, RNF149, NBN, HDDC3, RAB12, SLC25A10, ACBD5, AIRIM, SH2D3A, KNG1, MAP2K7, GPT2, SEMA5A, DCAF5

Column: 13045_2022_1291_MOESM19_ESM.xlsx-Table_S7A-Unnamed_11
Genes (189): ENTPD5, NUDT1, DAD1, TAPT1, PTPRK, SLC39A14, BTD, CPT2, COMMD9, SSR1, ADH1C, ADH1B, SDCBP2, COG1, FUCA2, HSPA4L, ANK1, PUDP, EPHB4, ATP5MG, MTMR10, GRAMD4, CHDH, COPE, RAE1, SLC12A2, SIGIRR, AIFM2, MICU1, DAP, AKR7A3, STX18, MRPL49, FCGBP, LRATD2, PDZD8, KALRN, DMTN, GSDMB, SUCLG2, ARHGEF11, SLC33A1, SPHK2, MTRES1, CD151, PPIC, C19orf25, PARVB, CDK5RAP3, POF1B, BLVRB, EPHX2, SLX9, STEAP2, SPTB, NQO1, PSMB8, HBG2, SLC39A11, VTI1A, TPD52, RBM47, MCU, MRPS28, GMDS, AGR2, LLGL2, ASRGL1, CDC42BPA, GON7, ALDH2, SPINK1, MISP, EPS8L3, PPP1R1B, AKR1C3, SELENOT, HBB, TMEM120A, ADSS2, LSM2, CALCOCO2, ELP5, B2M, RPS21, COG7, TSLIG1, ITM2B, CTSS, COQ3, PNKD, RPS24, NT5C3A, ACSM3, ECHDC2, RIPK3, AGR3, CA1, KBTBD11, DNPH1, MAPRE2, KRTCAP3, SLC4A1, COG5, CDC42EP5, ASL, RPE, GNPNAT1, GMFB, RPL10, MARS2, PBLD, MTG2, CLMN, SHANK2, LAD1, ALDH1A1, ALDH1B1, ENOPH1, ALAD, FAM177A1, AATF, DDAH1, ANPEP, AFMID, SLC30A1, LGALS3BP, MPST, ETFDH, CES2, ASAP2, STX16, CCDC12, IQGAP2, ATP2A3, AHCYL2, PLEKHA6, ALG5, LHPP, CANT1, CTDSPL, TST, TMEM168, ATP1A1, ATP1B1, PFKFB2, SPTA1, PYCARD, BPIFB1, MDH2, FGGY, PIGR, MRPL24, APIP, MLPH, ETHE1, SLC35A2, DBI, SLC4A4, KAT8, RPL36, EPCAM, SEPSECS, PGRMC1, MED13, SLC1A4, LGALS4, PHC3, PDCD4, GALNT7, BABAM1, MUC5AC, MICU2, MUC1, EPB42, CRYL1, EEPD1, HBD, GPS1, TOMM6, ECHS1, GPKOW, EMC3, TRADD, SIRAL1, XPNPEP1, PYGB, DYNC1LI2, SNCA

Column: 13045_2022_1291_MOESM19_ESM.xlsx-Table_S7A-Unnamed_12
Genes (419): RPL3, IDNK, TIMM10, ASPH, MYD88, ENTPD3, RPL26, RNF126, MRPS12, DDX31, PCDH1, RING1, HSD17B2, WDR18, SCCPDH, SOWAHB, RBM25, DCTN1, EMC4, SDR39U1, CCDC186, HEATR6, TMEM223, TEX264, TC2N, PRKCD, AP1M1, NACC1, BCKDHA, CDS1, RRP7A, MBOAT7, CDYL, CAPNS2, TRAPPC12, COX6C, MAN1C1, PPP2R2A, TUSC3, NUDT9, TRIM27, GPD1, AMIGO2, SLC14A1, TMEM163, HMGCS2, SLC27A4, FA2H, THNSL1, SYVN1, MMRN2, ESD, MRTFB, CHMP2B, KCMF1, LENG9, DHRS11, FAM162A, CD46, TTC39C, NUDT18, RGS12, FARS2, PTPN13, ACSL5, ARAF, NIPSNAP3A, TRMU, CHCHD6, CYB5R1, SCAP, TMEM63A, DCAF11, ATP5MK, RBM7, CIB1, CCDC9B, KRT19, OSGEP, ICA1, MRM3, LSM6, SYNGR2, ADAP1, DHRS4, HK1, RALA, HIP1R, ARL6IP5, ACAD10, MTCH2, PHKB, VPS33A, PPP1R12A, MT-ND2, FRY, S100A6, SLC44A3, GDA, PARS2, STAT6, JCHAIN, COA6, OTULIN, SEC61A1, STEAP3, ETV6, ARMC6, NDUFA10, NUBP1, POP4, NDUFA13, ABCB6, CIAO3, CTDP1, SAP130, USP47, THEM6, MT-ND4, HINT3, VPS36, PGAM5, MMAA, JAGN1, TBX3, HACD2, BSPRY, MYO18A, SUOX, FLG2, RPP30, PIP4P1, ZC2HC1A, KRT7, MIOS, MTX3, C2, RNASET2, NDUFA7, PEX16, NHSL3, TSPO, SLC9A6, RPL32, MFN2, PURA, KGD4, LETMD1, GOLGA2, DAB2IP, MGST2, PPP3CB, MAOA, CHP1, DTNBP1, GGT6, EHF, CYP4F12, PSMG2, NOC3L, PRR15, ELOA, YIPF5, SPR, ACADSB, S100P, MAP4K3, CYP4F22, EIF2B2, NDUFA6, RBPMS, S100A4, RAB8B, NUP98, SNAP23, ANO6, HSD17B8, CNKSR1, ACADVL, OPA3, MFN1, GLUD1, TMX2, VASP, GOLGA5, ARHGEF2, KRT10, IRAG2, SCO2, NDUFA12, ACOT4, PLA2G4F, CAPN5, RPL35, DHRS2, MRPS9, PLCH2, CD5L, SASH1, DEGS2, NDUFS4, NECTIN2, COQ10B, PAIP2, POGK, QDPR, SLC35B2, TRAFD1, CNOT2, RPL37A, POP7, BCR, MATN2, GMPR2, LAMTOR3, SRPK2, LYPLAL1, ZNF24, RAI14, RPL22, TBCK, FLOT2, FADD, ZNRF2, PGRMC2, UNC5B, MRPS26, STX3, GRB2, TCOF1, SGSM3, KCNN4, STIM1, RPS6KA5, DNM2, SPOUT1, NDUFB3, RDH14, ANAPC7, SLC27A2, SMYD3, PCCB, MRPS22, BLTP2, SMUG1, TMEM70, GOPC, USP7, NDUFV1, TRMT112, TRAPPC2, ARHGEF12, DMAC2L, GDE1, KRT77, UBAC1, PLPP1, MRPL33, PPP1R3G, CRNKL1, FAM13A, UPK3BL1, TMT1A, OXA1L, CCT5, TTC27, MRPL18, PGAP1, EXOSC9, SHOC2, SAR1B, SNX15, COPS7A, DIDO1, CSK, NCSTN, ACSF2, FAM169A, SHROOM1, TTC22, KIF1C, ZDHHC13, ARHGAP32, LYPLA1, RAB2B, ZNHIT2, GOLGA1, PIK3C2B, KRT85, RAB20, ARPC1A, LEO1, LDAH, MRPS14, MTMR6, METTL26, CYP2J2, TNFAIP2, ABHD16A, IRF6, C2orf69, MTIF3, MEA1, MIER1, AP5S1, TLR3, DHODH, DGKA, STBD1, POMK, GPHN, ABAT, TMEM51, TTC19, COL6A5, PISD, CASK, PHF5A, AP1G1, ARFGAP2, DHRS1, BPHL, SLITRK6, MAST4, MFSD6, GNB1, TRAPPC9, TBC1D9B, ABCC3, TREX1, PTGFRN, LIMA1, ELP2, PICK1, VAMP3, NUDT12, SPIN1, PPM1A, CAPS, JAK1, TRIM38, MRPL50, TCAF2, NUP37, ASCC1, MED15, ALOX5, STARD10, CDC50B, RPS27L, KDF1, URB1, TSC2, ANXA10, ABHD5, HEXIM1, PTK6, IGFBP2, METTL3, CCDC90B, VIRMA, CISD1, TMC4, NAA35, HPGD, MBLAC2, BRI3BP, ST3GAL4, RHBDF1, ZC3H13, EHD3, RAB3IP, SGPL1, PRCC, FBXW9, VGLL4, SF3A3, LXN, WARS2, PEX1, CDK18, DGLUCY, TJP2, EEA1, PXDC1, SKIC2, WNK1, SNAP29, RPS4Y1, MICAL3, ST3GAL1, SPATA20, LARS2, MFF, SBF2, NOM1, ERBB3, MIPEP, TAOK1, SIPA1L3, SERPINF2, UGT1A10, DFFB, DHRS7B, COX4I1, PTPRM, MRPS2, CAMK2D, BLTP3A, GPX2, HSD17B11, VSIG2, SACK1F, GAREM1, NDUFB7, INAVA, DCTD, TTC7B, ARHGAP12

Column: 13045_2022_1291_MOESM19_ESM.xlsx-Table_S7A-Unnamed_13
Genes (166): PPP1R10, SDS, RABGGTA, FLRT3, NUCB2, CCDC127, BKGD, RCC1, GXYLT1, APOBEC3B, WWP2, SDF4, MAN2B1, NPC1, RAD23B, BORCS5, PBXIP1, MME, PIK3CB, PMM1, PNPLA2, GGCX, MTM1, MAFF, CTBS, NKTR, FDX2, ZMYM4, SACM1L, FCSK, LMAN1, NAGA, MON1B, FNDC3B, PTPN6, TMPPE, ZZEF1, KIF23, ADAM9, PLA2G15, GTPBP2, IFI30, SSNA1, POLR2C, SDF2, MPC2, CHMP1A, GBA1, PCYOX1, ACOT8, RDX, PTP4A2, VKORC1L1, PROCR, GSTM2, MYDGF, AKAP9, PITRM1, FTO, OCLN, SGSH, TANC2, SEC16A, GIGYF1, MAN2A2, DLG1, PRKCSH, AMDHD2, LDLRAP1, CRYBG3, TOMM5, COA3, TUBB4B, UFSP2, PPIP5K1, CAST, TBC1D8B, ST14, GTF2F2, ITSN2, GFPT1, PPOX, EZR, PIGU, TMED9, SLU7, PLSCR1, ATRN, CFAP20, ARSD, CYBC1, GLG1, TMEM214, MICALL1, TXNDC9, PDP1, GOLM1, PRDX4, SLC75A1, CLPTM1, FMR1, SMARCA2, STIM2, TMEM41A, TRIM2, POLE3, VAT1, PRDX1, RBBP9, GANAB, RMC1, WDR55, SAMM50, MTCH1, HERC5, PRCP, GPRC5A, ARSA, CRELD1, MTMR3, CHMP1B, IMPA2, SLC27A3, PAAF1, U2SURP, LRRFIP1, DPP4, RAB18, CD55, UGT1A6, RABAC1, SPAG1, PLBD2, GUSB, NBEAL2, GMPPA, MOGS, GSTM3, NAGLU, PLXNB2, PHLDB3, CC2D1A, LIPA, SIRT6, PLPP2, NDC80, MTMR9, ME2, CAMK2G, PPP2CA, MCAT, GSTM1, NIPSNAP1, VIPAS39, COPA, EIF1AD, RAB9A, MANBA, SLC17A5, FAIM, DCAF7, HAUS1, RELCH, SUPT5H, BSDC1, ATXN7L3B

Column: 13045_2022_1291_MOESM19_ESM.xlsx-Table_S7A-Unnamed_14
Genes (172): NUP88, STAU2, YTHDF3, ABHD4, INPP5K, HAGH, THOC5, AP1G2, QPRT, FLOT1, HSPB8, TMX1, LSM7, SLFN5, RRP1B, UBL5, TTF2, CLUH, FDX1, RABEPK, IMPA1, KIAA1191, SFT2D3, RECQL, RILPL1, OAS3, VARS1, LNPEP, GDF15, MRPL17, UBE2T, ERCC4, IFITM3, ARRDC1, CUL4A, TMED4, FCN3, TRIOBP, HMGA1, PCBD2, DERL2, FAR2, IRF9, RASIP1, VPS11, TP53I3, MOCS2, PODXL, KIF2C, NCOA5, C8G, RNF113A, MRPS18A, EXOSC7, C6orf47, METTL16, GTPBP3, SLC12A4, COMMD3, EIF3I, FHL2, MED16, STAU1, OTULINL, DECR2, FHIP2A, INO80C, TPST1, GNPDA2, FOXK2, EXOSC4, FAM91A1, SPECC1L, EMD, SNRPB2, OAS1, HACL1, FAHD2A, KIF3A, FES, ALG1, SLC44A1, PWP2, SIPA1, NRM, FBXL12, CRTC1, TSPYL5, UNC119, ZNRD2, TXLNG, CEP41, HECTD1, STX8, WDFY1, KDM3B, EIF3G, APOA4, PPP6R1, TMEM258, RBM6, SPECC1, CRYZL1, MKRN2, PRKACB, PPP1R2, CDC20, CDK5RAP1, C5orf15, PSMD9, SLC35F6, NELFE, NOL11, AACS, PHF23, MACROD1, ANKRD13A, MT-CO1, DNMT1, IMPDH1, SEC62, ANLN, NRP1, CNNM3, RNF121, ISCA2, RRP9, MST1R, ANKLE2, MAP2K3, TPX2, RPL35A, ATP11A, RPS20, TRAM1, RPL34, DPP7, HPS6, IGF2R, SEC23IP, CDC37, SURF6, RICTOR, TOR1B, TMEM126A, ZNFX1, RPS15, C19orf33, FLYWCH2, EMC8, UCKL1, AIF1, IK, ABCD3, EPN1, MRPS35, ACTR1B, SDHC, CLTB, SHFL, GSK3B, FAM107B, CAPN7, SDSL, BMP2K, TMEM11, PATL1, CMTR1, MICALL2, CLCN7, GBP3, PRMT6
